Gene lists read by software from the paper's tables and supplementary files (Rummagene). Names were converted to human gene symbols, whatever the organism studied; row order is not kept.

Genes (15): ANGPTL3 CXCL12 GAA PKP2 HGF TTR MYBPC3 PCSK9 LPA FXN DMD LPL LDLR LAMP2 GLA
Column: 12265_2025_Article_10686.nxml-Table_2-Target_gene

Paper: PMC12701017
